Gene lists read by software from the paper's tables and supplementary files (Rummagene). Names were converted to human gene symbols, whatever the organism studied; row order is not kept.

Genes (20): AMIGO2 ANTXR2 AOX1 ARHGAP29 BCL11A BNIPL CALML5 DIPK2A EFS FAM117B HRCT1 MICAL2 NMNAT3 NT5E PRIMA1 PRKX PRSS23 RGMA SAMD4A TGM2
Column: jpm-12-02031.nxml--Gene
Caption: results of the Kaplan–Meier and ROC analyses of the different groups are shown in **Table 4**  Top ten up/down NAD+ metabolic-related genesCluster1AMIGO2TGM2SAMD4ANT5EANTXR2PRSS23ARHGAP29MICAL2AOX1HRCT1BCL11ANMNAT3EFSPRIMA1FAM117BRGMABNIPLPRKXCALML5C3orf58

Paper: PMC9781171
